Paper: PMC4775220
Source: Rummagene, which extracts columns of genes from supplementary tables. Genes are given as human symbols even where the study used another organism, and not in the table's order.

Column: elife-07938-fig5-data2.xlsx-results_FDR-0_01-Unnamed_1
Caption: The distribution of RBM15 binding sites. All the RBM15 target genes were listed in **Figure 5—source data 2**  Analysis of gene expression profile changes with RNA-seq data from RBM15 knockdown MEG-01 cells.Genes related to MK differentiation are highlighted. MK, megakaryocyte; RNA-seq, RNA sequencing.DOI: http://dx.doi.org/10.7554/eLife.07938.017
Genes (255): CEBPB ASS1 SYTL1 CD36 HBA1 BAMBI CEP70 ADGRG3 EPHX2 TIMP3 TNNT1 SESN2 NTNG1 MAP1B BHLHE40 H2BC26 HOXB9 SEL1L HBE1 AFAP1 ATP13A4 PIMREG MRC2 HSH2D CORO1A PLAU CYFIP2 GTPBP2 DTD1 HERPUD1 CDK19 COG5 UNC5B TRIB3 SPTBN2 DLG3 TUBB2A SYBU RAB44 WDFY4 LAIR1 DOCK2 ADGRG7 H2BC13 SMAP2 CREB3L2 BASP1 PAG1 MS4A3 HBG2 RBCK1 H2AC16 COXFA4L2 P2RX7 AMIGO2 ACP6 BCHE SPNS3 CCPG1 SLC7A11 AKNA LILRA2 ICAM3 UBALD2 BCAT1 TLR4 PTPRH TXNIP CNTRL GNG11 MYO1G CST7 SHMT2 GAB2 NFIB PGPEP1 ANKFN1 EPGN BEX2 DDIT4 IRF2BP2 ARHGAP45 S100P MARCKS RAD21 ARFGEF3 CCL2 ATP2A3 CEBPG LAT2 FMNL1 HEMGN TDO2 LAMA3 TSEN15 SLC22A15 ZNF419 TESMIN GFPT1 KCNG1 TUBB1 SLC1A4 RPS6KA2 ANTXR2 WARS1 SPX H3C10 PYGB LAMA2 HBA2 TMEM154 CSF2RA H3C2 DENND3 ALDH1L2 ATF3 AARS1 VAT1 NEBL H2AC8 USP11 MYEF2 SGCG NUP210 ATP2B3 ABCA3 SEC24D ITGAL MS4A4E STC2 CHAC1 SLC38A2 PTGFR HEBP2 NLRC3 LTBP4 BBC3 LONRF2 NFE2L1 IQGAP3 KDM7A TCEA1 PLD1 NUCB2 TSC22D3 PAPPA2 RAB39B TMEM268 KIF21B JDP2 MRAP2 ADM2 NLRP12 IL7R INHBE LRATD2 POC1B RAB3D SLC7A1 CNTN4 ACAP1 PPM1M TRAK2 CD86 TM6SF1 CDC42EP1 CTSG FNDC3B NT5M RPS6KA5 OSCAR EPB41L5 ATXN2L ZFAND1 SLA COLGALT2 PNMA2 FAM107B VEGFA GABBR1 CD4 ATF5 BCL2 FLYWCH1 SEC63 ESRP1 SOBP ITPR1 STK39 H3C11 LARP6 EDEM1 PKD1 SLC7A8 PHLDB2 ACAA2 FCHO1 H1-0 HSPG2 TLR8 H4C9 GDF15 SYNE3 EIF1 NCF4 ATP2B4 NIPSNAP1 CARMIL2 ASNS EGLN3 TUBE1 NCOA7 PRDM8 HBG1 TSLP CLIC4 RNF44 PXK GSE1 DEPTOR EEF1E1 NIBAN1 ALAS2 MCTP1 CD34 CHD5 CAPG PLXND1 PLCH1 COMT TNFAIP3 SLC27A2 ERN1 NUPR1 ST8SIA6 TVP23C VLDLR DDIT3 PSAT1 HSPA13 FOXK1 H3C8 DNASE2 S1PR1 CTH IDH2 PCK2 CBS SLC16A9 GPT2 FUT1 GFI1 PHGDH TDRD9 TNFRSF1B

Column: elife-07938-fig5-data3.xls-miso-RIP-DEXseq-Unnamed_1
Caption: usage changes of 156 genes in the RIP-seq group were detected by both programs (**Figure 5—source data 3**)  Analysis of differential exon usage regulated by RBM15 with RNA-seq data from RBM15 knockdown MEG-01 cells.Genes related to MK differentiation are highlighted. MK, megakaryocyte; RNA-seq, RNA sequencing.DOI: http://dx.doi.org/10.7554/eLife.07938.018
Genes (154): ERCC8 H4C8 OXCT1 U2SURP TAL1 THRA TTC17 ACP1 EIF4A2 HSP90AA1 DAP XIAP SSH2 MAD1L1 EPB41L2 RAN DROSHA SMYD4 HDAC4 SMG6 HK1 LSS RBM25 EIF3M DAZAP1 SEC63 PDCD6 TCP1 H3C4 MAP2K7 BRD9 RPAIN ETFA PGK1 ATP2A3 OCIAD1 VWDE H2AC6 CREB3L2 MCCC2 FBRSL1 PDHB GON4L ZDHHC14 ZNF544 FBXO5 RUNX1 GATA1 IL16 RPTOR ELOVL5 EPS15L1 EXOC1 KIFAP3 EVL AP2B1 PCNT UBAP2L CSNK1D FGF13 ZNF160 HNRNPH3 AVL9 PSMA1 SH3BP2 MDN1 IFT122 HDAC2 CROCC H2AZ1 KSR1 STAT5A SYMPK RANBP3 RNF213 CLEC16A RBM5 SPPL2B DEK ARRB2 PRP4K NLK SLC38A10 PRR5 NNT SEC31A TRIO NLRP1 FBL CTNNA1 SH3YL1 REPS1 CDC42 SLC22A15 HDAC7 METTL16 ZC3H7A SLC10A7 HMCN1 CCDC57 PMPCA LPCAT3 CAMTA2 KIRREL3 MYH10 RIPOR1 BLMH NCOR1 EPS15 SLC12A6 TMC6 TLE3 COL18A1 RBM33 SMURF1 OBSCN IPO5 DKC1 ANXA2 IDH3A NKTR RBM39 CHD3 MCM3 SUB1 PAFAH1B1 MICAL2 CENATAC EEF1E1 HIVEP2 SHPRH EVI5L CCNL1 SUPT6H POLR2A RPA1 MINK1 AGPAT4 HBS1L PRPF8 PLA2G6 EEF1A1 QRICH1 AK6 PPP2R1B LEF1 MMADHC CCT5 RAI1 ZC3H11A DIAPH2 RPL7L1 NIPBL TBC1D22A

Column: elife-07938-fig5-data3.xls-miso-RIP-DEXseq-Unnamed_2
Genes (155): METTL16 COL18A1 ZNF160 FBL EPS15 SHPRH OBSCN TRIO H2AZ1 SH3YL1 FBXO5 ARRB2 SLC22A15 RPAIN SLC10A7 HK1 DAZAP1 IL16 NLRP1 SPPL2B SEC31A EPB41L2 RBM33 UBAP2L AGPAT4 SLC38A10 LPCAT3 PPP2R1B HDAC4 ACP1 BRD9 EIF3M KIRREL3 CDC42 ZC3H11A OXCT1 ANXA2 CSNK1D HIVEP2 KIFAP3 MCCC2 FBRSL1 TTC17 CTNNA1 CCT5 REPS1 BLMH PDCD6 TBC1D22A LSS CCNL1 U2SURP ETFA MCM3 HMCN1 DEK CHD3 DIAPH2 SSH2 MDN1 IPO5 ZDHHC14 EIF4A2 SH3BP2 HNRNPH3 XIAP HDAC2 PMPCA PRPF8 CROCC CREB3L2 TAF9 RIPOR1 CAMTA2 POLR2A MAP2K7 NNT RUNX1 PLA2G6 EPS15L1 TLE3 HBS1L ZNF544 RAI1 AVL9 MYH10 NIPBL H2AC6 GATA1 TMC6 EEF1E1 PCNT IFT122 FGF13 RBM5 CLEC16A EVL RPL7L1 DKC1 SYMPK HSP90AA1 RNF213 SMURF1 ELOVL5 H4C8 SUB1 OCIAD1 CYFIP1 EEF1A1 MAD1L1 SUPT6H PAFAH1B1 NLK GON4L QRICH1 DROSHA H3C4 ZC3H7A MICAL2 MINK1 IDH3A NKTR KSR1 MMADHC SLC12A6 PGK1 ATP2A3 TCP1 LEF1 PSMA1 VWDE DAP ERCC8 RBM39 PRP4K RPA1 SMYD4 RPTOR PDHB HDAC7 EVI5L TAL1 THRA CENATAC STAT5A AP2B1 EXOC1 SMG6 NCOR1 RANBP3 PRR5 SEC63 CCDC57 RBM25 RAN

Column: elife-07938-fig5-data3.xls-MISO-Unnamed_2
Genes (1194): ARID1A ABCG2 MFGE8 RIPOR1 ABCC6 ATP2B4 LDLRAD4 EIF2AK1 SLC38A10 CRTC2 EPHB6 ST6GALNAC4 TMTC4 TMEM263 ZDHHC23 SAMD9L ASPSCR1 TLCD5 DAZAP1 ATP13A3 SLC75A1 SEPTIN10 DOK2 PREB PPIP5K1 RAPGEF4 SEMA3C NCOR1 SREK1 SQSTM1 SLC12A6 THOC6 PUS1 ELP2 LRRK1 ENOX2 ZMIZ2 ABHD6 SLC43A1 LEF1 HMBS THG1L SUDS3 MAP7 RPUSD1 INCENP PRKCZ RBM25 THBS3 ARL13B GAB3 MED16 ZNF160 TBC1D22B CNRIP1 CD9 RGPD6 NUP85 TMEM131L PBK CARMIL1 TGIF1 PPFIA3 DEF8 RARS2 MMS22L RGS19 ATG16L2 GON4L ABCG1 RTKN2 GSAP MUTYH KDM5C NFKBID TMEM150A ARFIP2 TAL1 HMGN3 PUM1 ZNF263 TDRD9 TOM1L2 HMG20B KIF3A EVI5L PARP15 SLC7A6 ANKRD36 ARHGAP9 PPP1R21 PFKL EOGT ANXA2 VCAM1 CD38 HBS1L ROBO3 DNM1 ZNF776 NFRKB IKZF3 BCAP31 ZNF561 RAB31 LRR1 BLTP1 ZNF326 CRELD1 FXR1 CLU SCYL3 B9D1 BCAR1 ME1 CASP6 ZNF41 TPD52L1 MICALL1 EZH1 SPDYA FUBP1 ARFGAP3 HEATR5A SEC31A CDK10 SFI1 ZDHHC14 TBL1X DOCK10 NAA20 BICRAL PHF8 SLC22A15 MLLT10 RWDD3 ZNF518A STAT5A MYO3B PPIE AK6 GPHRB SPATA33 MFN2 HGF N4BP1 TMEM167B RACGAP1 FBH1 PPP2R3C ANKRD44 DGKZ TUBB2B KIAA1328 SH3D19 RBL1 ZNF517 RABGAP1 TRIM11 CENPQ MYO9B PCDH11Y BCL10 SPIRE2 DPH7 DTX3L SYTL2 USP4 UQCC1 AFAP1 E4F1 TXNDC11 ZNF641 MANBAL SPEF2 THNSL2 ZNF383 AFF3 ACTR3B ANKRD17 PIGT COBL PCIF1 CYP2U1 CIAO1 CYRIB TMEM9B ZNF280D SHKBP1 ZSCAN26 SS18 DRC4 SLC12A9 MIGA1 AFMID ACAD8 KIRREL3 CASP10 ABHD17A CUTC COXFA4L2 HAGH MCAT NBEAL1 GGA1 MOK TMEM182 SHQ1 MARCHF6 IDH3A FBRSL1 ARHGEF9 GSDMD ANKDD1A ASCC2 SPTBN4 NABP1 NFS1 EEIG1 LUC7L COPS5 POFUT2 CWF19L1 CERS5 PTPN6 EFCAB13 SFT2D3 NUDT22 TNS1 CEP63 DMD HEMK2 SETD3 TSPAN9 NPHP4 FHAD1 TMEM126A TATDN1 MVB12A CLEC16A RAN MOSPD1 AP3M1 PLCB2 YIPF3 MAX IDE CR1 C5 SEPTIN2 USP10 CEP164 POLR3H PLA2G6 RANGAP1 USP42 RPAP3 GPSM1 IL16 SIN3B APBB1 TGM2 HPS1 TFAP2A CCDC88C GUCY1A1 CHIC1 NPHP3 NISCH GPR180 TRIM9 C16orf86 ATG7 EEF2KMT MRPL48 ANKS3 TXNRD2 PCID2 PAQR4 RAB9A TENM2 PAIP1 MMADHC EMSY PPARD EPB41L3 ABCA13 LRP10 RBBP9 HMMR PTCH1 ECT2 ICMT HDLBP CANT1 PIGA PLEC FMNL1 ZNF544 VPS37A LIAS CEP131 VWDE INTS6L CHN1 BTN3A1 NOL6 BAIAP2 TOM1L1 NFATC1 RPE PDHB WSB1 DOCK4 TFDP1 MYNN ZFAND1 EPB41L4A BCOR ZNF681 TNIP2 AACS ZNF142 ACP1 THAP3 CABYR NUP214 PACRGL FDPS LRRC27 MTHFR CTBP2 KIFC3 IL9R CTDP1 CDK5RAP1 ATXN7L1 INPP5B BMP1 RBPMS NCOA2 ABCC1 DGKA CCNL1 METTL26 RNF185 INTU DOK1 STXBP6 HK1 UBXN2A STAB1 CARS2 ELP6 PDZD11 ENTPD4 DPP7 ZFAND5 SEC31B SLC35B1 TRIM68 NPRL2 IMMP1L SELENOO SMAD3 DLG4 CREB3L2 M1AP BLMH STARD4 UBALD1 RPS6KA1 DNAI4 STX4 GRK2 STXBP4 NUP98 MARK4 ACSF2 CCDC150 RNF14 HSH2D CNTROB SLC39A6 ZMYND8 CEP290 FILIP1L KIF13A STING1 NLRC5 CAPN10 ACSL3 RPTOR CDC25B TTC23 NR2C2 CACFD1 SPDL1 PPP1R13B MYO9A ST6GALNAC3 BEND4 PPM1M BBS7 RAB4B MID1 PGGHG SLC10A7 GPD1L MPP4 NDN MYEF2 UBE2K PPCS MGLL MED24 TFCP2L1 ZFAND2B NAPB TUBGCP6 TMBIM1 SSB NAT9 PMPCB MYCBP2 ABHD5 HNRNPH3 PNISR MTCH1 EXOC6B ACOT8 UBL4A PLXNA1 NEIL1 RPP30 UBXN6 STOML1 ZC3H4 FOSL2 RASSF1 PIF1 TMC6 ADCY1 PPM1B NOSTRIN ZNF527 SH3YL1 SOCS4 PTX3 CIT SYNJ1 ALDH3A2 WNK2 KRABD4 FAM3A FBL PTPN20 SELENOP CC2D2A ACOX3 CEP70 BIN2 ATG4B ZMYM6 INTS1 PHTF1 ARL17A MPP2 TSTD2 PCDH10 TRAPPC13 WDR91 SDF4 OGDH DCBLD1 UBR2 ZNF283 SMURF1 ZMYM5 NAF1 TEAD4 SARAF DST GLTP PTPN2 L3MBTL2 IMPA1 GUF1 CEP78 RUNX1T1 SEMA4C ZNF44 SUN1 KIF5C WT1 HAUS6 YY1AP1 A4GALT ADAMTS13 NALCN ICAM3 MRPL18 HGH1 HACL2 RUFY2 STYXL1 SLC41A3 EPG5 LYSMD4 CBFA2T2 RAD51B EIF3M U2SURP PHYKPL MAPK12 LSS PRSS16 KCTD9 NFYC ZNF843 AVL9 CDK11A PPP2R5E MUC5B GULP1 FBRS CYB561A3 PPM1F CPEB4 AEBP1 ABR TMEM183A NUP50 LTBP3 LRRC51 ITM2A ENGASE BTN2A2 STK3 RUSC1 HELB SPPL2B SNU13 APTX NXPH4 UQCC6 SLC35B4 DOK3 ZNF226 DDX55 MPDZ PCSK6 SLCO4A1 PARL KANSL3 PGPEP1 PCLO INPP5K CCAR1 TMEM201 RANBP3 ZNF484 COPS7B EXOSC1 RAB18 ARL16 POU2F1 TMEM14A CNTN4 TEDC2 TFEB COL6A3 ECE1 OFD1 ESRRA RAD23A SAAL1 SYNE2 IL17RC ACOT7 PHYH CTPS1 UPRT DENND1C KIAA0319L TNS2 SHMT1 RAPGEF3 ACTR10 BRF1 LZTFL1 CXCL11 SRSF10 SLC29A2 RGPD5 ZSCAN21 SLC9B2 ATPAF2 MED14 USP38 ADPRHL1 GPR137 EDRF1 MICAL2 ARHGAP29 RALGDS EMID1 PPP2R1B SYNE1 IPCEF1 PHF12 ASB1 ZDHHC21 NOL10 MEGF11 DUSP10 MOAP1 MANEAL OBSCN EPN2 PDLIM7 NRG1 PRDM2 RNFT1 ZC3H7A USP18 HMBOX1 RUNX1 RBSN NELFA IPO5 PHPT1 EPB41L5 FCSK FGF13 YPEL5 TTLL5 EPGN SDCCAG8 RC3H2 LLGL2 TACC2 CA10 RIPK1 PAN2 ANXA3 CROCC CDK19 TLE3 HELQ ARMC7 FAM135A CAMTA2 TRMT44 CD34 RCOR3 CFAP410 TMCC3 FAM193B IFI27L1 ZNF33A C11orf24 CDC42BPB AURKA FLYWCH1 ZMAT5 ALDH1L2 TIMCC THAP7 ZNF521 KSR1 ULBP2 BRWD1 ODF2L MOSPD3 FAHD2B TMC8 ATG4D REEP3 OSCAR C20orf96 ANKAR CYLD BRCC3 JKAMP ADGRG3 ANKRA2 TEP1 KIF18B IKBIP MUC15 ASB6 SLFN13 ANLN GMEB2 SREBF1 MEGF8 MIOS MAPKAPK5 AGL ZNF205 KDM5D PFDN5 AKAP7 FKRP LEPR RTRAF CDK11B GBP1 GDAP1 NTRK3 DCUN1D4 POP5 MED8 FBXL3 DPY19L3 DPH1 CCNA1 ZNF532 DDIAS KRIT1 CYP2E1 GPR132 OCIAD1 TRPM7 USPL1 SETDB2 SNX9 TMCO4 DOP1B PARP2 NPL SIGIRR IFT122 FIBP TP53INP1 PMM1 ANKRD36B RANGRF TNFRSF10B FBXO7 FBXW5 RBM39 QRICH1 CASKIN2 CCS PPIF SVEP1 ELMOD3 BTBD7 NT5C PBRM1 LIPE TMEM232 RFX2 HERC3 PLEKHG1 MTRF1 ARRDC2 TMEFF2 ATP2A3 SEC16A FOXRED2 RMND5B CENPT GSTK1 SPEG IMMP2L ATRX ZDHHC16 CAPS LDLRAP1 C1QTNF1 GRIN2A RNF111 DHPS ADAMTS9 NFASC RBM33 NUP54 PDCD11 PDE4B RAB11FIP1 ECM2 DCLRE1C KMT2A SNX14 TMBIM6 NKTR CNTRL ARHGEF5 CCDC138 ZFYVE19 PMPCA SUPT5H BUD23 PBDC1 FHIP2B CCDC57 PLCD3 PREPL CDKN2AIP ZNF92 GTF3C2 CCNI ZMYM2 MAPDA RHBDD3 DNAAF11 PCM1 RNF213 ERRFI1 SLC3A1 PHLDB2 KALRN BCS1L MAST2 BEST1 SCRN3 NTNG1 ZFAT DENND10 TEPSIN TRAPPC10 SLC25A44 ZNF134 ARNT EFNA5 ACP3 PTK2B NIPA2 USP47 QSOX1 TFE3 SGSM2 CFLAR DOCK9 SLC29A1 LIN54 TMCO6 PIGO CAPN2 DROSHA HDAC7 AQP3 THRAP3 CDK1 RFT1 THSD1 TRPT1 ETV4 FOXP4 TRDN CENATAC KAT6A R3HCC1L MBP BTRC CD36 PCNT SLC23A2 FBXL4 BAZ2B CDKL3 MMS19 TESPA1 SLC26A6 SPI1 FRYL PTCD3 ZFC3H1 WDR81 IQCH TMEM45A ZNF169 SYBU GMCL1 AP1G2 HSP90AA1 RAD17 SAT1 CEP162 ZNF667 DIS3L C9orf85 DNASE1L1 WNK1 RNASEH2B SNAP47 CPEB1 PALS1 SMARCD1 MADD MAP3K21 PRRT3 PCMTD1 H2AZ1 ZRANB3 PDIA6 IFI30 HSPBAP1 LARP1B CEP128 TOP3B HSD3B7 DNMT3B MZF1 EIF3E NR4A2 RASAL3 SLC30A6 PUF60 TMEM230 COL18A1 ATXN2L NFIB CA13 BCL2L12 NR1H3 CD44 MAP2K7 ZRANB2 PTPRC MTNAP1 LTBP4 SHISA5 KCNAB2 PHF20L1 CSNK1D NIPSNAP2 LAIR1 PAXIP1 SLC6A11 SYMPK DHX34 UVSSA CCDC88A FERRY3 MEIS3 DOCK8 SEC63 SNX30 POLK ZNF839 CYB5R1 EPS15 SYTL4 TRPC3 COMMD9 ZCCHC9 SHOX SDCBP2 NDUFAF6 PLD1 PDS5B DCAF6 SRSF6 TMEM218 FUS SLC22A5 GJB2 MIER1 TPX2 OCEL1 TRMU RPS6KB2 IGSF9B ADD2 TMEM147 PFKP MXD1 FN1 SRPK2 AMMECR1L HDAC9 CNTN1 XRN2 PDGFC MCF2L2 DNAJB2 GK5 RHBDD2 DIP2A PSMC4 TRMT2B MLC1 DDIT3 SLC44A1 ZC4H2 UFD1 GRAMD2B YAF2 RAD52 ICE2 CARD10 CELF1 ZNF133 ZNF207 SEMA6A ETFA SYVN1 GNB2 METTL5 FAM78A ELOVL1 ATP13A2 THADA MAGI1 ABCD1 PPP2R3B GALM RCBTB2 SSH1 MINK1 CEP170 ADM2 PHETA1 MLLT11 ARRDC1 AGBL4 CYTH2 PLXNA4 AREL1 ZNF692 ZER1 MDFI TTN FXYD5 RPL7L1 ZNF254 PPHLN1 PRDM5 BBS10 EIF2B4 DGKD ATG13 RAB38 HS1BP3 PDE4DIP MPI MINDY1 BIRC2 PARPBP PDE6B QTRT2 SCMH1 NIBAN1 UBE3B PLAGL2 MACF1 CCDC141 SRP9 XXYLT1 PWWP3A ADAMTSL3 ITPA ELP5 ZNF333 DCBLD2 TRAIP CLCN7 FCGRT ANK1 TPRA1 LRRC45 MAD1L1 ZNF112 AAR2 MOCS1 COPS3 SPG11 IFT20 TYROBP COA1 ATP10B RO60 MAP4 DIS3 NUFIP1 TRAPPC2L USP45 IDH3B NF1 SAT2 NDST1 SERPINB8 CAMK2G DHRS9 EPS15L1 MICALL2 PLEKHA8 SOS2 ARMC8 SPTBN2 ERP29 CCDC6 ASPM EPHA6 RC3H1 KBTBD3 TRIM41 THAP6 TMEM62 DCAKD CKAP2 NRM THYN1 PDE4C ANK2 CDK20 PCED1B EPHX2 GPRC5C SMPD4 PPFIBP1 DNAH14 CRTC1 ABTB1 ISOC2 ATF7IP2 BRPF3 TMC2 ACAP3 TES PTPRG TMEM161A FAM13A SPTB FYRD1 INTS12 CLSTN1 TMEM50B GINS1 MYH11 FBXL6 LRRC7 TBC1D22A POLL TRIM16 FAM219B CSK POMK PBLD SLC38A9 SERAC1 HACL1 SLC25A45 PRCD DERL3 CHTF18 NPIPB5 ANKRD49 SIRT7 CD37 TEX30 ATP6V0E2 TATDN2 SLC27A5 ZNF83 PROSER1 PROCR RABGGTA YIF1A PABIR2 SF1 SSBP2 RNF216 TWNK HMCN1 SH3BP2 TMEM132A PILRB VPS54 TOPBP1 COX11 NAGPA CAPG LPCAT4 ADD3 GATD1 KLHL28 STK38 LPCAT3 CIITA KANK2 CFAP20DC SHC1 LRRIQ3 RGS12 CEACAM21 EVL MRPS22 CENPI U2AF1L4

Column: elife-07938-fig5-data3.xls-dexseq-groupID
Genes (156): HSPH1 IARS1 ILF3 STAT5A CHD5 MYO1F HTT EIF4A2 PVR RNF130 EIF4G2 PKN1 MTSS1 PIK3CB CD55 CD4 RBM39 SEC63 PHF2 LRP5 ZC3H7A PRR12 PRKDC ST8SIA6 PSAT1 TAB2 ADAMTS14 ARID1B SLC25A42 H3C4 BRD4 HSP90AA1 CPNE7 ANKRD11 SUGP2 PSMA1 DDX24 DYNC1H1 EVI5L RNF24 SSH2 WARS1 XPOT ITGA5 WDFY4 SNX16 OXCT1 CREB3L2 HDAC4 SRSF1 MTHFD1L DHCR7 PRDX1 ATP5F1B DDX5 MCTP2 NDUFS2 ZNF516 TSNARE1 SON CPT1A VDAC3 SMG9 COPB1 SLC38A10 BTBD2 TUBA1B DIAPH1 SLC22A15 COL23A1 HIPK3 NOLC1 MARS1 NCKAP1L GPT2 TAL1 LSS PPP6R1 NNT IQGAP1 STAT5B RNF213 RUNX1 DHX9 HPGD APEX2 CR1L ODC1 ARHGAP15 RBCK1 HNRNPM PRPF8 COPA ARHGEF1 ANP32B TOP2A GRB10 CAPZA1 ZNF100 CPAMD8 MAD1L1 OPA1 CSNK1D H4C8 SOD1 VAV1 KSR1 MYO1E DEF6 CXXC5 PDHB PANK3 TEX2 SLC12A6 LAPTM4B INSR FBL ARHGEF2 POLR2A NSD2 DYM LENG8 EPS15 PIEZO1 DAP GFI1B RRP36 CAPRIN1 PSMD2 ATP2A3 HSPD1 GATD3 KCNH2 FLI1 PEPD CHST11 TNRC18 ESYT2 PSIP1 LARS1 KPNB1 H2AC6 ACTG1 NIPBL HNRNPUL1 VPS13C ICAM5 SHMT2 TOP2B HPCAL1 GALNT7 CROCC RPAIN HIVEP2 CORO1C HNRNPC

Column: elife-07938-fig5-data1.xlsx-result_updated_significant_csv-symbol
Caption: target genes using RIP-seq. We have identified 1297 genes to which RBM15 binds directly (**Figure 5—source data 1**)  Identification of RNAs associated with RBM15 by RNA immunoprecipitation assay with anti-RBM15 antibody.Genes related to MK differentiation are highlighted.DOI: http://dx.doi.org/10.7554/eLife.07938.016
Genes (979): RIDA RTEL1 ZNF638 SMTN PCDHGB7 PANK3 TAB2 ZNF100 JAK1 TSPYL2 TEX2 PSMD2 WDR37 SNRPB2 PHB2 PKM SRC SKI MCM6 COL18A1 SLC25A3 RAB3GAP2 PSMA1 PTGES2 ELF4 FASN WARS1 ZC3H4 MORF4L2 H4C13 KPNA4 SMARCA4 USP15 SNRNP200 TLN1 DOCK1 MATR3 NUMBL HERC1 DDX46 HMGB2 SERBP1 FOXJ3 CHD5 KDM1A HECTD4 RAD51AP1 PKN2 GNAI2 SERPINB1 IQGAP1 TCP1 GNAS HDAC2 MAN1A2 SLC38A10 SOD1 RANBP2 MAEA LRRC41 PRR5 VBP1 SPACA6 H2AC6 KHDRBS1 PRDX6 MARF1 EZR IMMT QTGAL PAPSS1 XXYLT1 UXS1 PSMG1 AAGAB VIM LONP1 H2AZ2 NLK COQ5 RHOG TASOR2 HSP90AB1 AGO2 CYCS FBXL13 RNF111 PKP4 PARK7 H4C8 TTC17 ACLY LDHA YES1 RPA1 TMEM164 MAP2K7 AKAP1 TTC7B PLIN2 STXBP5 TMC6 PWWP2B TNFRSF8 SAMD4B HNRNPA2B1 SFPQ CCNL1 AARS1 ZBTB7A ATP6V1C2 AVL9 DENND5A CAPZA1 SUPT6H PGK1 GALNT7 EVI5L FOXK2 B9D2 MYH10 TCHP RPN1 RAN ALDH9A1 MSI2 LYN STON2 TJAP1 VDAC2 CYFIP1 EHBP1L1 ARRB2 TRAPPC9 TFEC MMADHC TUBA1B CLTC ICAM5 MTHFD1L CENATAC EMILIN2 KCTD13 HNRNPU TTF1 ACTG1 ZNF331 APEX2 AP3D1 HIVEP2 YEATS2 CEP192 AGPAT4 CCDC97 PMPCA LAP3 EFTUD2 ATP1B3 CMSS1 REPS1 TMEM181 PTDSS1 OAT GRSF1 LCP2 SF3B3 IFT122 SPIRE1 VAV1 NKTR PAQR5 CD300C ZNF461 UBE2J2 GON4L DYNC1H1 METAP2 HNRNPC OPA1 CD33 SNRNP40 PIAS4 AGPAT3 PEPD NUTM2G COL23A1 MAPRE1 NSD2 THAP8 TYK2 CPNE7 SRSF1 ERMARD DYNC2I1 UBR3 SPATS2 MRPL19 BRIP1 VTI1A FADS2 NCOR1 FNBP4 POLR2A SNX16 PPIP5K2 CORO1C ARHGDIB PDHX CNNM4 SLA2 TCF25 RAVER1 ZNF516 NAMPT ILF2 SETD5 H3C4 ERCC8 LSM4 CPT1A MTSS1 MRPL9 ME2 ABHD14B UFC1 GLOD4 CSF1 HSPH1 DAZAP1 PARVB INSR EXOC1 RALY HMCN1 ZNF444 EEF1A1 ASAP1 PANK4 ESR2 GLO1 FNTA PRP4K CRTC3 NDUFS2 MCCC2 ODC1 SRP14 ATXN10 CHERP GAD1 RPL15 ELOVL5 ETFA MPP1 PI4KB MSN AHDC1 PSMD13 H2AZ1 DUT UNC5B PHC3 ST8SIA6 ZC3H11A SON ANKRD12 SEC31A NOL10 ZDHHC6 TPRA1 CACYBP VDAC1 CDK5RAP1 RAP1A DDTL TSPAN14 RIC8B FBL ATP5F1B SMURF1 FYTTD1 PLCB3 PHYKPL NUCLEOLIN NFIX SPCS1 CBX3 APEH RNF130 CFDP1 PDHB PLEK ZMPSTE24 PRKCB ACSF3 ADAMTS14 XRCC5 ZC3H7A PPID CD55 PCMT1 COPA ACO2 JPH3 RIPOR1 B4GALT5 SH3BP2 TLE3 U2SURP ACTN1 UCKL1 DHCR7 BIRC5 NOC4L GRAMD4 ACTR2 OBSCN B3GALNT2 ANKHD1-EIF4EBP3 TGFB1 METTL16 NEK7 PPP2R5C SLC22A15 SENP5 PPM1K XIAP TOM1 MPHOSPH6 NDUFA10 MACO1 PSMA4 SSB MYO1F EMC1 SPAG7 PVR YBX1 TOP2B GLS C2CD2 USP14 EFCAB14 EPB41L2 ASAP2 RPAIN CCDC57 ESYT1 PRDX3 ANKMY1 ARAP1 TICAM1 POLA1 HSP90AA1 RBM33 SEC23B DIAPH2 GRAP2 CALM2 UBAC2 CMAS PDHA1 NCAPH TBC1D14 EHMT1 DLD MBNL1 EVL KCNH2 ARPC2 NDUFS7 CLNS1A CSDE1 STRAP DGLUCY LRPPRC CHMP5 RAD54L LYL1 VWDE TRAPPC11 EPS15L1 SHPRH GATD3 CAPRIN1 HCLS1 TBC1D22A INF2 IPO7 VAT1 SMG6 RANBP3 SLC7A11 PRPF38B SLC25A5 RIOK3 HNRNPH1 TTLL3 SLC35A4 FBXO16 MDH1 VPS41 PGM2 ARPC3 SMC1A CAT ARL6IP5 AAMP MAML1 ELP1 UBE2V2 C19orf44 PDE8A RBM34 PPP6R1 CDC42 NUDCD3 CHST11 PIAS2 ITGB3BP APCDD1L LMBR1 CD4 STK10 BLMH BANP CCDC12 SHMT2 SDHA CBFA2T3 DNAJC12 IL16 PRDM2 VPS35 DDX1 ATP5PB STK32C H2AC12 ROCK2 BCR ANK1 ATP11A DDX3Y MDN1 CCNL2 ABO TPCN2 CRACR2A GALNT18 FAM120B MGRN1 SYMPK PRKCE HIPK3 CACNA1I HPGD DARS1 SKP1 HPSE2 PGRMC1 KLHL26 RPL7L1 GPT2 H4C5 RNF24 ACP1 H1-4 GRB10 CXXC5 SLC18A2 SLC6A6 ROBO2 SERINC1 ZNF93 XRN2 CACNG8 STAT5A PISD CR1L HDAC7 BIRC6 GRIPAP1 EIF4A2 THAP4 HPCAL1 PLBD2 SLC43A3 PFKL SMYD4 HSPA9 POLG DEK NACC2 MFSD1 RAF1 ILF3 CCT6A MTCL2 BTBD2 PRKDC EPM2AIP1 UBA2 FLI1 PIK3C2A ZC3H15 PSMF1 H3C1 STMN1 LSS TAF9 PIK3CB TBCD TRRAP XYLB HK1 COQ8A UQCRFS1 HADH HARS1 EIF1AY BLM NUTM2A ATP9B HNRNPM DLG4 PSMD14 ZNF266 HNRNPA3 PAFAH1B1 NFIC PLEKHA2 CALM1 DOT1L ARHGEF2 CAMK1 LAPTM4B EEF1E1 LPCAT3 MRPS23 FANCI GATC PRDX1 PEBP1 HNRNPH3 RAB6B FARP2 CLPP SLC30A7 TCERG1 EID1 GMPPA ITGA5 CNTNAP4 RAC2 ESYT2 PAICS ACTL6A ZC3HAV1 CROCC ENO1 DDX5 GFM2 SYNJ2 AOPEP TPI1 GLIS2 PPA1 ARID1B IL18BP AGAP1 GATA1 RNF213 KIFAP3 GBE1 CC2D1A TPTE VPS13C HNRNPD CNBP DDX31 LAT KHDC4 EIF3M HDAC1 SIGLEC12 ATXN7L2 PCGF3 SPTSSA FTSJ3 EEFSEC THOP1 OCIAD1 HMGB1 IPO5 SF3A1 ANKLE2 ZNF544 PRR12 GHITM LINS1 TOP1 WDR45B SUPT16H MCPH1 RBBP7 SRSF3 CREB3L2 TRMT112 NDUFA5 MLLT1 RASA3 HMGN1 PICALM ARB2A SLC25A42 CAMTA2 KPNA2 FRMD3 LARP1 GDI2 FBRSL1 HTT IL1A CLEC16A SSH2 AP3S1 HSPD1 CLASRP ATP2A3 TARS2 FSCN2 QRICH1 MINK1 POMT1 TAF4B IARS1 DDX24 IWS1 PHF2 ATAD3B NIPBL SPPL2B USP24 GALNT2 OLA1 CAPNS1 ZDHHC14 SEMA4D PCNT PDCD4 DAB1 ERI3 COP1 DAP STAT5B CKS1B SLC8B1 SMG9 ACO1 TRMT13 MCTP2 ASPH AHCY TTC3 PLCL1 ZNF160 CTBP1 RASA1 QPCTL CPAMD8 CHCHD2 SYNE3 EIPR1 MORF4L1 SLC19A1 SF3B1 NOAZFP ACOT9 CCSER1 NUP93 ZC3H8 EIF2S2 CEP85 ATP6V1A GLRX3 INPP4A ZNF107 LARS1 MAML3 KCNQ5 PRKCQ YBX3 NDUFB5 WDFY4 ULK3 MAD1L1 USP12 SUB1 BACE2 EIF3B PGD ENOSF1 RBM25 DENND6A SLC10A7 CPLX2 PPIA HNRNPL UBAP2L ACIN1 SUGP2 THRA RRM1 SRSF11 PCBP2 CTNNA1 RTCB ST3GAL2 NDUFB7 PCBP1 ERG NNT RUVBL1 ADAM28 LRP5 HSPBAP1 CSRNP1 HMGN5 DNAJA1 ANXA5 PRKAR1B PSIP1 GOT2 LAMC3 RBM41 FLRT1 VAV2 CHD4 NCAPD3 TRIM28 ZC3H3 XPO1 FRYL KYAT3 ALDOA EXOC3 RPTOR PRPF8 MAD2L1 EIF2S3 MCM3 GFI1B H4C2 DEF6 TRA2B SIPA1L3 OLFM1 MACROD1 ARRB1 TOP2A GCN1 FARSA SLC12A6 NPM1 SRSF7 CCT5 PFKM SLC25A13 COPB1 SMS KPNB1 DIAPH1 BZW2 ACTB SMC5 TNRC18 AP2B1 KCNIP2 HCN1 LDHB ZGPAT TTL ATP6AP2 UBE4B TAOK3 CFL1 LSM14A EIF4G2 TRIP12 KIRREL1 YWHAQ ATAD3A ANP32B PKN1 KCNAB1 DLAT BMP2K CHORDC1 SMG7 ACTR3 FAN1 MICAL2 SLC71A1 CENPE PTK2 KSR1 CYB5D1 SEC63 FBXO5 PPP2R1B NARS2 RHOA CASS4 HPRT1 SEC13 XPOT MYPOP NALF1 COX10 RBM5 PRPS2 VILL PWP1 CAMTA1 LEF1 MAGEA1 EIF5B ADGRG1 GET4 ITM2A CUX1 DHX9 VDAC3 TARS1 NSUN6 NOLC1 IDH3A EPS15 NCOR2 ITPKB HNRNPK SAE1 UCHL5 AKIRIN1 YWHAE PCBD2 DHX15 TRIO U2AF2 PPARA PSMC6 MYO1E TATDN1 TNFRSF10A UBASH3B INPP5A IL12RB2 RAI1 PSAT1 ATP7B PEA15 CMIP RSL24D1 CTSH DICER1 RBM39 SLC38A5 WDR27 RUNX1 TPGS1 CDC42SE1 ANKRD11 TTI1 LMNB1 KMT5C CHD3 NCDN KDM4B METAP1 CEMIP SSR3 GALNT10 PIEZO1 PSPC1 R3HDM4 AGAP2 TGFBRAP1 POLR1A RRP36 MCM2 BICD1 SEC11A SAMSN1 GPI PAM ARMC2 PDE4A IARS2 NCKAP1L CHCHD6 CREBRF HNRNPUL1 ECHDC2 IL27 SH3PXD2A XRCC6 HBS1L HADHB ARHGAP15 CAND1 LPCAT1 GPATCH2L SHANK3 LENG8 PARP1 C3orf49 OXCT1 IRF2 BRD9 SH3YL1 YME1L1 YWHAZ SNX9 SPAG5 VCP ERH CAPN1 LRRC8D NUP133 KIRREL3 CYB5R4 RAP1GDS1 RBCK1 ANXA2 ZNF236 DKC1 N4BP2L2 PLCB1 HS6ST2 BRD4 TAL1 LZTS2 MACROH2A1 RBM3 TAGLN2 GRID1 CSNK1D HADHA DYM ADARB1 DROSHA DDB1 LCP1 HDAC4 TSNARE1 CD5 ARHGEF1 RANBP17 PDCD6 GLRA1 GTPBP4 DLST UQCRC2 DDX55 FGF13 ACCS TAF1D CAP1 EGLN2 MS4A2 MARK3 DNMT1 CLTA NLRP1 JADE2 LAS1L RIN3 CUL4A PLA2G6
